Gene lists read by software from the paper's tables and supplementary files (Rummagene). Names were converted to human gene symbols, whatever the organism studied; row order is not kept.

Genes (58): SAP30 TENM3 SCRG1 HELT PRIMPOL GLRA3 UFSP2 SPATA4 CASP3 KLKB1 TRIML1 TRIML2 CFAP97 HAND2 CDKN2AIP F11 FRG1 SORBS2 DCTD CFAP96 RWDD4 ACSL1 CLDN22 GALNTL6 FRG2 STOX2 ANKRD37 WDR17 NEIL3 GPM6A SLC25A4 FAM149A MTNR1A LRP2BP ASB5 SNX25 FBXO8 WWC2 FAT1 ADAM29 TLR3 VEGFC PDLIM3 IRF2 ENPP6 SPCS3 CLDN24 ING2 HMGB2 GALNT7 CEP44 HPGD CENPU ZFP42 CYP4V2 TRAPPC11 CCDC110 AGA
Column: 12920_2023_1491_MOESM1_ESM.xls-Supplemental_Table_1-Unnamed_6
Caption: Patient **1**  Additional file 1. Table S1. Lists of genes contained within the genomic imbalances. Table S2. Genes that may contribute to the patients’ phenotypes

Genes (6): DIP2C GPM6A HPGD HAND2 ZMYND11 GLRA3
Column: 12920_2023_1491_MOESM1_ESM.xls-Supplemental_Table_2-Supplemental_Table_2_Genes_that_may_contribute_to_phenotypes_of_patients_1_and_2
Caption: Patient **1**  Additional file 1. Table S1. Lists of genes contained within the genomic imbalances. Table S2. Genes that may contribute to the patients’ phenotypes

Paper: PMC10061865
